Paper: PMC11895374
Gene lists read by software from the paper's tables and supplementary files (Rummagene). Names were converted to human gene symbols, whatever the organism studied; row order is not kept.

Column: 12967_2025_6118_MOESM1_ESM.pdf-1-ALKBH1
Genes (22): KCNA3, SFTPD, RGMA, RPN2, LOC101059915, JCAD, CYP2D6, PRR15, SLC2A11, SLFN11, PIDD1, TRPC7, ECT2, DDX11, PRKG1, COL19A1, IRAG1, NBAS, COPS7B, LMNTD1, PSPC1, RAPGEF3

Column: 12967_2025_6118_MOESM1_ESM.pdf-2-RPN2
Genes (7): ZSCAN5B, UGGT2, SFTPD, SLC2A11, TRPC7, TYRP1, SLFN11
